Paper: PMC11585133
Source: Rummagene, which extracts columns of genes from supplementary tables. Genes are given as human symbols even where the study used another organism, and not in the table's order.

Column: 13048_2024_1558_MOESM2_ESM.xlsx-Sheet1-List_of_top_20_signature_genes_expressed_in_high_PTX3_expression_and_low_PTX3_expression_group
Genes (19): S100A9 PTX3 RPS10 PI3 TNF GPX3 CXCL3 MGP CYP1B1 SOD2 LCN2 CXCL8 CLDN1 CXCL2 IGFBP2 PTGDS CCL2 RARRES1 CXCL1

Column: 13048_2024_1558_MOESM2_ESM.xlsx-Sheet1-Unnamed_1
Genes (19): TXN SAMHD1 MT2A FOS MT1G FLNA SCGB2A1 MT1E PNISR RNASE1 SELENOP CRABP1 FKBP4 LY6E MT1H MT1X ASRGL1 IFI27 IFI6
